Paper: PMC2860744
Source: Rummagene, which extracts columns of genes from supplementary tables. Genes are given as human symbols even where the study used another organism, and not in the table's order.

Column: v1.xml-Table_2-GeneAbbreviation
Genes (6): BHMT, CCL2, MTHFR, MTRR, NOS3, TCN2
